Gene lists read by software from the paper's tables and supplementary files (Rummagene). Names were converted to human gene symbols, whatever the organism studied; row order is not kept.

Genes (44): BCL6, CCL2, CCR7, CCR8, CD163, CD19, CD2, CD3D, CD3E, CD68, CD79A, CD86, CD8A, CD8B, CTLA4, FOXP3, GATA3, GZMB, HLA-DPA1, HLA-DPB1, HLA-DQB1, HLA-DRA, IL10, IL13, IL17A, IL21, IRF5, KIR2DL1, KIR2DL3, KIR2DL4, KIR2DS4, KIR3DL1, KIR3DL2, KIR3DL3, LAG3, MS4A4A, OCA2, STAT1, STAT3, STAT4, STAT5A, STAT5B, STAT6, VSIG4
Column: 12672_2024_Article_913.nxml-Table_2-Gene_markers

Paper: PMC10908921
